Source: Rummagene, which extracts columns of genes from supplementary tables. Genes are given as human symbols even where the study used another organism, and not in the table's order.

Genes (6): C2, C3, C4A, C5, C6, C7
Column: 41598_2020_73796_MOESM2_ESM.xlsx-Table_S2-TABLE_S2_List_of_mutations_in_oxacillin-reduced_susceptibility_mutants
Caption: (Fig. 1). Among them, 86 mutants exhibited MICs of greater than 4 µg/mL (Table **S2**)  Supplementary Table S2

Paper: PMC7547103
